Paper: PMC11919378
Source: Rummagene, which extracts columns of genes from supplementary tables. Genes are given as human symbols even where the study used another organism, and not in the table's order.

Column: mmc2.xlsx-Control-vs-DIFP-FA_US_GeneDiff-GeneName
Genes (415): A4GALT, AASS, ABAT, ABHD15, ABHD17C, ABT1, ADAT3, ADM, ADM2, ADORA1, AEN, AHDC1, AKNA, ALDH1B1, ALDH1L2, ALDH6A1, ALKBH4, ALPK1, ANK2, APLF, APOBEC3D, ARID3A, ARL4C, ARL4D, ARPC4-TTLL3, ASNS, ATF3, ATOH8, ATP8A1, AXIN2, BCAR1, BCL3, BCL9L, BCOR, BCORL1, BDKRB1, BEST1, BEX2, BLACAT1, BTBD8, BTG2, C11orf86, C16orf46, C6orf136, C6orf47, C8orf58, CARD10, CARF, CASTOR2, CBFA2T3, CBLB, CBLN2, CBR3, CBS, CBX2, CBX8, CCDC102A, CCDC12, CCDC171, CCNE1, CCNE2, CCNF, CCNG2, CCPG1, CDC25A, CDC42EP4, CDCA4, CDCA5, CDK5R1, CDKN2C, CDT1, CDX2, CEMP1, CHAC1, CHAF1A, CHST1, CHST4, CHURC1-FNTB, CISH, CLCN3, CLGN, CLP1, CPS1, CPTP, CREB3L2, CREBRF, CRELD1, CSRNP1, CSTF1, CTH, CUZD1, CXCL3, CXXC5, DCAF5, DCLRE1B, DDIT3, DDIT4, DDR2, DEPP1, DERPC, DKK1, DLX1, DNAJB1, DUSP6, DUSP7, E2F2, E2F8, EEPD1, EFNA1, EFNA3, EFNA4, EIF4EBP3, EMX2, ERCC6L, ERO1B, ESR1, ETS2, EVA1C, EXOSC4, EYA4, FADD, FAM110A, FAM111B, FAM222A, FAM43A, FAM90A1, FASTKD5, FBXL13, FBXL19, FBXO46, FBXO5, FEM1A, FEN1, FJX1, FKBPL, FLG, FOS, FOXF1, FRAT2, FRMD8, GABARAPL1, GATA2, GATA4, GDF15, GEMIN4, GEMIN6, GEMIN7, GINS3, GLI2, GNRH1, GOLGA6L9, GOT1, GPR157, GPRASP1, GRM2, GRWD1, H4C14, HAS3, HES1, HHEX, HILPDA, HLA-DOB, HMOX1, HMX1, HNF4G, HOXA2, HOXA3, HOXB4, HOXB5, HOXB6, HPS6, HSPA1A, HSPA5, HSPA8, HSPE1-MOB4, HUNK, HYOU1, ICOSLG, ID1, ID3, IL22RA1, IMP3, INKA1, IRX3, IRX5, JMJD6, JMY, JUNB, KBTBD4, KCNC1, KCNC4, KCNG3, KCNJ14, KCNK5, KDM7A, KIF1A, KLF10, KLF17, KLHDC1, KLHDC7B, KLHL24, KLHL25, KPNA2, LMBRD2, LPAR1, LRFN1, LRRC3, LRRC8E, LRRIQ3, LURAP1L, LYRM9, MAD2L1BP, MAMSTR, MAP1LC3B, MAP1LC3B2, MAP1S, MAP3K14, MBNL3, MCM10, MED26, MED31, MEX3A, MFSD2A, MGAT3, MITF, MOCOS, MRM2, MRPL36, MRPL44, MTCL3, MTHFD2, MXD1, MYB, MYCL, MYLIP, NAP1L3, NCBP2AS2, NDP, NEURL1B, NFATC2, NFKBIE, NGFR, NIBAN1, NIPAL2, NKX2-5, NOP16, NPB, NPIPA7, NR1D1, NRG4, NUPR1, NXT1, OGFR, ORAI1, OSBPL6, OTUB2, OTX1, P2RY8, PAIP2B, PAPPA2, PAQR4, PCK2, PDE4D, PDGFA, PEDS1, PHF13, PHF23, PHGDH, PHRF1, PITX1, PKDCC, PMEPA1, POLR1G, POP1, POP7, POU3F2, PPAN, PPAN-P2RY11, PRH1, PRICKLE3, PRIMA1, PRMT2IP, PRR12, PRR19, PRSS16, PSAT1, PTCHD1, PTRH2, PWP2, RAB39B, RARA, RASL11A, RASSF7, RELT, RGS3, RGS4, RHOG, RIN1, RIPK4, RPS6KA2, RPS6KA6, RPUSD1, RRS1, RTN4R, RTN4RL1, RUNDC3B, S1PR2, S1PR3, S1PR5, SAC3D1, SALL1, SCO2, SDHAF1, SEMA7A, SERPINI1, SERTAD1, SERTAD3, SERTAD4, SESN2, SETMAR, SH3RF3, SIX1, SLAIN1, SLBP, SLC19A1, SLC1A4, SLC22A15, SLC22A23, SLC25A25, SLC61A1, SLC7A11, SLFN5, SMAD6, SMIM14, SMIM3, SNAI1, SNRNP35, SORBS1, SOX12, SOX13, SOX18, SP6, SPDYA, SPHK1, STARD8, STC2, SULT1A3, SURF6, SUV39H1, SYNE1, TARDBP, TBC1D10B, TBXA2R, TCP11L2, TENT5B, TFAP2A, TFEB, TGIF2, THAP11, TICAM2, TIGD5, TLE3, TMEM115, TMEM140, TMEM201, TMEM51, TMEM60, TMEM70, TNFAIP2, TNFAIP8, TNFRSF1A, TNS1, TOR4A, TPRN, TRAPPC2B, TREX1, TRIB2, TRIB3, TRIM21, TRIM25, TRMT10C, TSC22D3, TSLP, TSSC4, TUBE1, ULBP1, UNC5B, UQCC4, USP2, VLDLR, WDR31, WNT7B, ZACN, ZBTB7A, ZC3H6, ZCWPW1, ZDBF2, ZFP69B, ZIC2, ZMAT1, ZNF143, ZNF200, ZNF296, ZNF425, ZNF488, ZNF503, ZNF576, ZNF579, ZNF581, ZNF668, ZNF672, ZNF703, ZNF775, ZNF862, ZSCAN5A
